Paper: PMC8444605
Gene lists read by software from the paper's tables and supplementary files (Rummagene). Names were converted to human gene symbols, whatever the organism studied; row order is not kept.

Column: 13020_2021_503_MOESM5_ESM.xls-vs_result_all-The_binding_energies_of_ten_core_compounds_and_fifty_key_proteins
Caption: Whether the top 10 compounds were essential in regulating the **5**  Additional file 5: Table S5. The binding energies of ten core compounds and fifty key proteins
Genes (46): AKT1, AR, BCL2L1, CASP3, CASP8, CAT, CCL2, CCND1, CRP, EGF, EGFR, ERBB2, ESR1, FOS, HIF1A, HMOX1, ICAM1, IFNG, IL10, IL4, IL6, JUN, MAPK1, MAPK14, MAPK8, MCL1, MMP1, MMP3, MMP9, MPO, MYC, NOS2, NOS3, PGR, PLAU, PPARG, PTEN, PTGS2, RELA, SERPINE1, SPP1, STAT3, TNF, TP53, VCAM1, VEGFA

Column: 13020_2021_503_MOESM5_ESM.xls-Sheet2-AKT1
Caption: Whether the top 10 compounds were essential in regulating the **5**  Additional file 5: Table S5. The binding energies of ten core compounds and fifty key proteins
Genes (13): BCL2L13, ERBB2, HMOX1, ICAM1, JUN, MAPK1, MAPK8, MMP3, PTGS2, SERPINE1, SPP1, TNF, VEGFA

Column: 13020_2021_503_MOESM5_ESM.xls-Sheet2-Unnamed_7
Caption: Whether the top 10 compounds were essential in regulating the **5**  Additional file 5: Table S5. The binding energies of ten core compounds and fifty key proteins
Genes (20): AKT1, BCL2, EGFR, ERBB2, ESR1, HMOX1, ICAM1, MAPK1, MAPK14, MAPK8, MMP3, MYC, NOS2, NOS3, PTGS2, RELA, SERPINE1, SPP1, TNF, VEGFA

Column: 13020_2021_503_MOESM3_ESM.xls-Sheet1-Unnamed_1
Caption: A network of “herb-compound-overlapping gene” was established (Fig. 6b). Additional file **3**  Additional file 3: Table S3. Detail information of "Herb-Active ingredient-Overlapping gene" network
Genes (132): ADH1B, ADH1C, ADRB1, ADRB2, AHR, AKT1, ALOX12, ALOX5, APOB, APP, AR, ATM, BACE1, BAX, BCL2, BCL2L1, BIRC5, C4A, CA2, CASP3, CASP7, CASP8, CASP9, CAT, CAV1, CCL2, CCNA2, CCND1, CD14, CD40LG, CDK2, CDK4, CDKN1A, COL1A1, COL3A1, CRP, CTSD, CYP1A1, CYP1A2, CYP1B1, CYP3A4, DPP4, EGF, EGFR, ERBB2, ESR1, ESR2, F10, F2, F3, F7, FASN, FOS, FOSL1, GSK3B, GSTM1, GSTP1, HIF1A, HMOX1, HSD3B1, HSD3B2, HSPA5, HSPB1, HTR2A, ICAM1, IFNG, IGF2, IGFBP3, IL10, IL4, IL6, INSR, IRF1, JUN, KCNMA1, MAPK1, MAPK14, MAPK8, MCL1, MET, MMP1, MMP3, MMP9, MPO, MYC, NCOA1, NCOA2, NFATC1, NOS2, NOS3, NQO1, NR1I2, NR1I3, NR3C2, ODC1, OPRM1, PARP1, PGR, PIK3CG, PLAT, PLAU, PON1, PPARD, PPARG, PRKACA, PRKCD, PRKCE, PTEN, PTGS1, PTGS2, RELA, RUNX2, RXRA, SELE, SERPINE1, SIRT1, SLC2A4, SLC6A3, SLC6A4, SLPI, SMPD1, SOD1, SPP1, STAT3, SULT1E1, TGFB1, THBD, TNF, TP53, VCAM1, VEGFA, XDH

Column: 13020_2021_503_MOESM3_ESM.xls-Sheet1-Unnamed_4; 13020_2021_503_MOESM2_ESM.xls-Sheet1-Unnamed_2
Caption: A network of “herb-compound-overlapping gene” was established (Fig. 6b). Additional file **3**  Additional file 3: Table S3. Detail information of "Herb-Active ingredient-Overlapping gene" network
Genes (129): ADH1B, ADH1C, ADRB1, ADRB2, AHR, AKT1, ALOX12, ALOX5, APOB, APP, AR, BACE1, BAX, BCL2, BCL2L1, BIRC5, CA2, CASP3, CASP7, CASP8, CASP9, CAT, CAV1, CCL2, CCNA2, CCND1, CD14, CD40LG, CDK2, CDK4, CDKN1A, COL1A1, COL3A1, CRP, CTSD, CYP1A1, CYP1A2, CYP1B1, CYP3A4, DPP4, EGF, EGFR, ERBB2, ESR1, ESR2, F10, F2, F3, F7, FASN, FOS, FOSL1, GSK3B, GSTM1, GSTP1, HIF1A, HMOX1, HSD3B1, HSD3B2, HSPA5, HSPB1, HTR2A, ICAM1, IFNG, IGF2, IGFBP3, IL10, IL4, IL6, INSR, IRF1, JUN, KCNMA1, MAPK1, MAPK14, MAPK8, MCL1, MET, MMP1, MMP3, MMP9, MPO, MYC, NCOA1, NCOA2, NFATC1, NOS2, NOS3, NQO1, NR1I2, NR1I3, NR3C2, ODC1, OPRM1, PARP1, PGR, PIK3CG, PLAT, PLAU, PON1, PPARD, PPARG, PRKACA, PRKCD, PRKCE, PTEN, PTGS1, PTGS2, RELA, RUNX2, RXRA, SELE, SERPINE1, SIRT1, SLC2A4, SLC6A3, SLC6A4, SLPI, SOD1, SPP1, STAT3, SULT1E1, TGFB1, THBD, TNF, TP53, VCAM1, VEGFA, XDH

Column: 13020_2021_503_MOESM2_ESM.xls-Sheet1-List_of_ZYTLF-targets_PMOP-genes_and_ZYTLF-PMOP_overlapping_genes
Caption: 1738 compounds were obtained from TSMSP platform, BAT-MAN TCM and TCMID database, among which 9**2**  Additional file 2: Table S2. List of ZYTLF-targets, PMOP-genes, and ZYTLF-PMOP overlapping genes
Genes (237): ABCA2, ACACA, ACHE, ACP3, ADCY2, ADH1B, ADH1C, ADRA1A, ADRA1B, ADRA1D, ADRA2A, ADRA2C, ADRB1, ADRB2, AHR, AHSA1, AKR1B1, AKR1C3, AKT1, ALOX12, ALOX5, APOB, APP, AR, BACE1, BAX, BBC3, BCL2, BCL2L1, BIRC5, CA2, CALM1, CASP3, CASP7, CASP8, CASP9, CAT, CAV1, CCL2, CCNA2, CCNB1, CCND1, CD14, CD40LG, CDK1, CDK2, CDK4, CDKN1A, CHEK1, CHEK2, CHRM1, CHRM2, CHRM3, CHRM4, CHRM5, CHRNA2, CHRNA7, CHUK, CLDN4, COL1A1, COL3A1, CRP, CTRB1, CTSD, CXCL10, CXCL11, CXCL2, CXCL8, CYCS, CYP1A1, CYP1A2, CYP1B1, CYP3A4, DCAF5, DIO1, DPEP1, DPP4, DRD1, DUOX2, E2F2, EGF, EGFR, EGLN1, EIF6, ELK1, ERBB2, ERBB3, ESR1, ESR2, F10, F2, F3, F7, FABP5, FASN, FN1, FOS, FOSL1, FOSL2, GABRA1, GABRA2, GABRA3, GABRA5, GABRA6, GJA1, GRIA2, GSK3B, GSTM1, GSTM2, GSTP1, HAS2, HIF1A, HK2, HMOX1, HSD3B1, HSD3B2, HSF1, HSPA5, HSPB1, HTR2A, HTR3A, ICAM1, IFNG, IGF2, IGFBP3, IKBKB, IL10, IL4, IL6, INSR, IRF1, JUN, KCNH2, KCNMA1, KDR, LBP, LTA4H, MAOA, MAOB, MAP2, MAPK1, MAPK10, MAPK14, MAPK8, MCL1, MDM2, MET, MGAM, MMP1, MMP3, MMP9, MOGAT2, MPO, MT-ND6, MTTP, MYC, NCF1, NCOA1, NCOA2, NFATC1, NFE2L2, NFKBIA, NOS2, NOS3, NOX5, NPEPPS, NQO1, NR1I2, NR1I3, NR3C2, NUF2, ODC1, OLR1, OPRD1, OPRM1, PARP1, PCNA, PCOLCE, PDE10A, PDE3A, PGR, PIK3CG, PIM1, PKIA, PLAT, PLAU, PON1, POR, PPARD, PPARG, PPP3CA, PRKACA, PRKCA, PRKCD, PRKCE, PRSS1, PSMD3, PTEN, PTGER3, PTGES2, PTGS1, PTGS2, PTPN1, PYGM, RAF1, RASA1, RASSF1, RB1, RELA, RUNX1T1, RUNX2, RXRA, RXRB, SCN5A, SELE, SERPINE1, SIRT1, SLC2A4, SLC6A2, SLC6A3, SLC6A4, SLPI, SOD1, SPP1, STAT3, SULT1E1, TEP1, TGFB1, THBD, TNF, TOP1, TOP2A, TP53, TYR, VCAM1, VEGFA, XDH

Column: 13020_2021_503_MOESM2_ESM.xls-Sheet1-Unnamed_1
Caption: 1738 compounds were obtained from TSMSP platform, BAT-MAN TCM and TCMID database, among which 9**2**  Additional file 2: Table S2. List of ZYTLF-targets, PMOP-genes, and ZYTLF-PMOP overlapping genes
Genes (1011): AAAS, ABCA1, ABCA8, ABCB1, ABCB11, ABCB7, ABCC2, ABCG2, ABO, ACACB, ACE, ACP1, ACP5, ACTA2, ACTN3, ACTN4, ACVR1, ACVR2A, ACVR2B, ACVRL1, ADAMTS2, ADAMTSL1, ADCYAP1, ADGRV1, ADH1B, ADH1C, ADIPOQ, ADIPOR1, ADIPOR2, ADM, ADRB1, ADRB2, ADRB3, AFP, AGER, AGT, AGTR1, AHR, AHSG, AKAP13, AKR1A1, AKR1C1, AKR1C2, AKR1C4, AKT1, AKT2, ALB, ALDH2, ALOX12, ALOX15, ALOX5, ALPL, ALPP, AMH, AMHR2, ANTXR2, ANXA5, APC, APEX1, APOA1, APOA4, APOA5, APOB, APOC3, APOE, APOL1, APP, AR, AREG, ARHGAP10, ARHGEF3, ARSA, ARSH, ASRGL1, ATF2, ATG16L1, ATM, ATP6V1G1, ATR, AVP, AVPR1A, AXIN1, AXIN2, B2M, BACE1, BAD, BANF1, BAX, BCL2, BCL2L1, BCL2L14, BDNF, BECN1, BEST1, BGLAP, BGN, BHMT, BIRC5, BLZF1, BMP1, BMP15, BMP2, BMP2K, BMP4, BMP6, BMP7, BRAF, BRCA1, BRCA2, BRD2, BRIP1, BSG, C3, CA10, CA2, CA8, CACNA1C, CALB1, CALCA, CALCR, CALM2, CALR, CAMP, CAPN10, CARTPT, CASP1, CASP3, CASP7, CASP8, CASP9, CASR, CAT, CAV1, CBS, CCDC170, CCK, CCL2, CCL27, CCL3, CCL4, CCL8, CCN4, CCNA2, CCND1, CCNE1, CCR2, CCR3, CCR5, CD14, CD247, CD34, CD36, CD38, CD40, CD40LG, CD44, CD47, CD79A, CD80, CDH11, CDH2, CDK2, CDK4, CDK5, CDK6, CDKN1A, CDKN1C, CDKN2A, CDKN3, CDX2, CEACAM1, CEACAM5, CEBPA, CEBPB, CER1, CETP, CFI, CFTR, CGA, CGB3, CHAT, CHGA, CHI3L1, CHKA, CHKB, CKB, CLCN7, CLEC2D, CLEC3B, CLOCK, CLU, CNR1, CNR2, CNTF, CNTNAP2, COG2, COL17A1, COL1A1, COL1A2, COL2A1, COL3A1, COMP, COMT, COX5A, CP, CRAT, CREB1, CREBBP, CRH, CRHR1, CRHR2, CRP, CRTAP, CRY2, CSF1, CSF1R, CSF2, CSF2RB, CSF3, CSF3R, CSH1, CSK, CSN1S1, CSNK1D, CSRNP3, CST3, CSTA, CTF1, CTLA4, CTNNB1, CTSB, CTSD, CTSK, CTSS, CTTN, CX3CL1, CX3CR1, CXADR, CXCL12, CXCL8, CXCR2, CXCR4, CYB5A, CYP11A1, CYP11B1, CYP11B2, CYP17A1, CYP19A1, CYP1A1, CYP1A2, CYP1B1, CYP21A2, CYP24A1, CYP26A1, CYP27A1, CYP27B1, CYP2C9, CYP2D6, CYP2R1, CYP3A4, CYP3A7, CYP7A1, CYP7B1, DBH, DBP, DCAF13, DCC, DCN, DDX4, DES, DHCR24, DIO2, DIO3, DKK1, DMD, DMP1, DNMT3A, DPP4, DRD2, DRD3, DYNLL1, EDN1, EDN3, EDNRA, EDNRB, EFNB2, EGF, EGFR, EIF2AK3, EIF4EBP1, ELANE, ELN, EMP1, ENG, ENO1, EP300, EPHA3, EPHB2, EPHX1, EPO, ERAP1, ERBB2, ERBB4, ERCC1, ERCC2, ERCC3, ERCC4, ERCC5, ERCC6, ERCC8, ERG, ESR1, ESR2, ESRRA, ESRRB, ESRRG, ETS1, ETS2, EZH2, F10, F13A1, F2, F3, F5, F7, F8, F9, FAAH, FABP2, FABP3, FABP4, FADS1, FADS2, FANCA, FANCC, FANCD2, FANCE, FANCF, FANCG, FAS, FASLG, FASN, FBLN5, FBN1, FDFT1, FDPS, FEN1, FGA, FGB, FGF1, FGF18, FGF19, FGF2, FGF23, FGFR1, FGFR2, FGG, FKBP14, FLT3, FMOD, FMR1, FNDC5, FOS, FOSL1, FOXA1, FOXC2, FOXL2, FOXO1, FRAT2, FRZB, FSHB, FSHR, FST, FSTL1, FTCDNL1, FTH1, FTO, FXR2, FZD1, FZD4, FZD5, FZD6, FZD7, FZD9, G6PD, GAL, GALNT3, GAPDH, GAST, GBA1, GC, GCG, GDF11, GDF15, GGCX, GGT1, GH1, GHR, GHRH, GHRHR, GHRL, GHSR, GIP, GIPR, GLA, GLP1R, GNAI2, GNAS, GNB3, GNE, GNRH1, GNRHR, GORAB, GPD1, GPRC6A, GPT, GPX1, GRB2, GREB1, GREM2, GSDMB, GSK3B, GSR, GSTM1, GSTP1, GSTT1, GUSB, GZMB, HAMP, HAPLN1, HCRT, HDC, HELLS, HFE, HGF, HIF1A, HLA-A, HLA-B, HLA-C, HLA-DQA1, HLA-DQB1, HLA-DRB1, HMGCR, HMOX1, HNF1A, HNF4A, HP, HSD11B1, HSD11B2, HSD17B3, HSD17B4, HSD3B1, HSD3B2, HSP90AA1, HSPA1B, HSPA5, HSPB1, HSPD1, HTR1A, HTR2A, HTRA2, IAPP, IBSP, ICAM1, ID4, IFNA1, IFNA2, IFNB1, IFNG, IGF1, IGF1R, IGF2, IGF2R, IGFALS, IGFBP1, IGFBP2, IGFBP3, IGFBP4, IGFBP5, IGFBP6, IL10, IL11, IL12B, IL13, IL15, IL16, IL17A, IL18, IL18BP, IL18R1, IL1A, IL1B, IL1R1, IL1R2, IL1RAPL2, IL1RN, IL2, IL2RA, IL2RB, IL3, IL31, IL36A, IL4, IL4R, IL5, IL6, IL6R, IL6ST, IL7, INHA, INHBA, INHBB, INS, INSL3, INSR, IRAK1, IRF1, IRF5, IRF8, IRS1, IRS2, ITGA1, ITGAV, ITGB2, ITGB3, ITIH4, ITLN1, JAG1, JAK2, JUN, JUNB, KAT2B, KCNMA1, KDR, KHDRBS3, KISS1, KISS1R, KIT, KL, KLF10, KLF4, KLK3, KNG1, KRAS, KREMEN1, KRT1, KRT18, KRT7, LALBA, LAP3, LBR, LCAT, LCN1, LCN2, LCT, LDLR, LEP, LEPR, LGALS1, LGMN, LGR4, LGR6, LHB, LHCGR, LIF, LIFR, LIG1, LIG3, LIG4, LIPC, LMNA, LOC102724197, LOX, LOXL1, LPA, LPL, LRP2, LRP4, LRP5, LRP6, LRP8, LTA, LTF, MAEA, MAGEA1, MAGEA3, MALT1, MAP1LC3A, MAP3K1, MAPK1, MAPK14, MAPK3, MAPK8, MAPT, MARCO, MARK3, MATN3, MBL2, MC2R, MC4R, MCL1, ME1, MECP2, MEF2C, MELK, MEPE, MET, MGP, MIF, MITF, MKI67, MLH1, MME, MMP1, MMP13, MMP14, MMP2, MMP3, MMP7, MMP8, MMP9, MPO, MRE11, MSTN, MT-ND2, MTHFD1, MTHFR, MTNR1B, MTOR, MTR, MTRR, MUC1, MUC5AC, MYC, MYF5, MYF6, MYH11, MYOCD, MYOD1, MYOG, NAMPT, NANOG, NBN, NCOA1, NCOA2, NDP, NELL1, NFATC1, NFKB1, NGF, NGFR, NHERF1, NHP2, NIPSNAP3B, NMU, NMUR2, NOG, NOP10, NOS1, NOS2, NOS3, NOTCH1, NOTCH2, NOX4, NPAS2, NPPA, NPPB, NPY, NPY1R, NPY2R, NQO1, NR0B1, NR0B2, NR1H2, NR1H4, NR1I2, NR1I3, NR3C1, NR3C2, NR5A1, NR5A2, NRG1, NRIP1, NRP1, NTRK1, NTRK2, OCLN, ODC1, OGG1, OGN, OPRM1, OSCAR, OSM, OVGP1, OXT, OXTR, P2RX7, P2RY12, P3H1, PAEP, PAGR1, PAK2, PARP1, PAX5, PBX1, PDE11A, PDE4A, PDE8B, PDGFA, PDGFRB, PDLIM4, PEMT, PEPD, PER1, PER2, PER3, PGR, PGRMC1, PHB2, PIK3CA, PIK3CB, PIK3CG, PIK3R1, PLA2G7, PLAT, PLAU, PLCG2, PLCL1, PLG, PLIN1, PLOD1, PLS3, PLXNA2, POLB, POLD1, POLE, POLG, POLR3A, POMC, PON1, PON2, POSTN, POU1F1, POU5F1, PPARA, PPARD, PPARG, PPARGC1A, PPBP, PRDM16, PRDM2, PRDX2, PRKAA1, PRKACA, PRKAR1A, PRKCD, PRKCE, PRKDC, PRL, PRLR, PROS1, PSEN2, PSMC4, PSTPIP1, PTCH1, PTEN, PTGER2, PTGER4, PTGIS, PTGS1, PTGS2, PTH, PTH1R, PTH2R, PTHLH, PTK2B, PTN, PTPA, PTPN2, PTPN22, PTPN6, PTPRC, PTTG1, PYY, QPCT, RAB4A, RAC1, RAC2, RAD51, RAD51C, RAD52, RAD54L, RAP1A, RARA, RARRES2, RBP4, RELA, REN, RET, RETN, RHOA, RHOD, RNF41, RORA, RORB, RPA1, RPS5, RSPO3, RTEL1, RUNX2, RXRA, S100A6, S100B, S100G, SAA1, SAA2, SATB2, SCARB2, SCD, SCG5, SCNN1A, SDC1, SEC14L2, SELE, SELP, SEM1, SEMA3A, SEMA4D, SEMA7A, SERPINA1, SERPINA12, SERPINA3, SERPINA6, SERPINA7, SERPINB4, SERPINC1, SERPINE1, SFRP1, SFRP4, SGMS2, SHBG, SHC1, SIK2, SIL1, SIRT1, SKP2, SLC10A1, SLC12A3, SLC17A2, SLC17A5, SLC1A3, SLC26A2, SLC2A4, SLC34A1, SLC6A3, SLC6A4, SLC7A7, SLC8A1, SLCO1B1, SLCO1B3, SLPI, SMAD2, SMAD3, SMAD6, SMAD7, SMPD2, SMS, SNCA, SOD1, SOD2, SOST, SOX4, SOX5, SOX6, SP1, SP7, SPARC, SPP1, SPTBN1, SQOR, SQSTM1, SRC, SRD5A1, SRD5A2, SREBF1, SSH1, SST, SSTR1, SSTR2, SSTR3, SSTR4, SSTR5, ST3GAL1, STAR, STAT1, STAT3, STAT5B, STK11, STS, STUB1, SULT1A1, SULT1A3, SULT1E1, SULT2A1, SYP, TAC1, TAC3, TACR1, TACR3, TANK, TBXAS1, TCF7, TCIRG1, TERT, TF, TFF1, TFRC, TG, TGFA, TGFB1, TGFB2, TGFB3, TGFBR1, TGFBR2, TGFBR3, TGIF1, TGM2, THBD, THBS1, THBS4, THRA, THSD4, THSD7A, TIMP1, TIMP2, TINF2, TJP1, TJP2, TLR2, TLR3, TLR4, TNF, TNFRSF11A, TNFRSF11B, TNFRSF1A, TNFRSF1B, TNFRSF25, TNFSF10, TNFSF11, TNFSF15, TNXB, TP53, TP63, TPH1, TPO, TRAF6, TREM2, TRH, TRIM25, TRPC3, TRPM6, TRPV1, TRPV6, TSC22D3, TTF2, TTR, TUBA1B, TWIST1, TYMS, TYROBP, UBXN11, UCHL1, UCN, UCP3, UGT1A1, UGT1A6, UGT1A8, UGT1A9, UGT2B17, UGT2B7, USF1, VCAM1, VDR, VEGFA, VIP, VKORC1, VLDLR, VWF, WLS, WNK1, WNT1, WNT10B, WNT16, WNT3A, WNT4, WNT9A, WRAP53, WRN, WT1, WWOX, XDH, XPA, XRCC2, XRCC5, XRCC6, XYLT2, ZBTB40, ZDHHC13, ZNF318, ZNF385D, ZNF410
